Paper: PMC4054612
Gene lists read by software from the paper's tables and supplementary files (Rummagene). Names were converted to human gene symbols, whatever the organism studied; row order is not kept.

Column: 948408.f1.xls-T2-gene_symbol
Caption: T1: Mean normalized expression values for all sncRNAs in the control and the ccRCC libraries.T2: Interactions between significantly upregulated miRNAs and downregulated mRNAs in ccRCC.S1: Mapping statistics for all patient samples in each of the two conditions
Genes (210): SLC25A25, PFKFB2, BRINP3, SACM1L, DIRAS1, CGN, KLF5, GNAI1, CDKL2, STAC2, DACH1, MAPK4, MATN2, SLC16A10, C1QTNF7, CADM4, NCOA7, EPCIP, GPR155, TMEM86A, WASF3, HOXA11, CHN2, PKHD1, RASSF8, NPNT, NRK, ATP8B1, SCN2A, EYA4, PPM1K, MYO10, CHAC1, CADM1, LMO3, HIF1A, MAPK10, ATP1B1, BRCC3, METRNL, SLC20A2, TRIM2, COXFA4, CHD3, FAM222A, BTG2, ZDHHC2, PRSS35, LSAMP, DCN, GPD1L, IGF2BP2, FAM167A, PIP4K2C, LPL, UST, PFN2, TNFRSF11B, CYP51A1, WNK1, EPB41L4B, EHF, LRRC19, MPP2, COL4A4, FOXJ1, NR4A3, PDGFRA, TGFBR3, ANK3, TMEM245, GK, CXADR, AKAP3, PCDH9, MAP9, LAPTM4B, SIX4, CR2, AJAP1, GRB14, ST3GAL6, SYNJ2BP, PIP5K1B, DMRT2, SYT1, DDN, KIT, MPPED2, PALS1, CAPN6, ACSL4, GAD1, FLRT3, MEST, RPS6KA6, ARHGAP24, KLHL14, PTGER3, LUM, GOT2, GALNT3, CTDSPL, AKIRIN1, PRRG1, OCLN, SGPP1, MAMDC2, THRB, ABTB3, ST6GAL1, HOXB5, PKIA, CNTN3, PAQR5, PRKD1, ARNT2, TBC1D9, EPB41L5, IGSF11, HOMER1, AUH, CA2, PPARGC1A, EXOSC7, ALX1, CALCA, SLC16A2, TCF21, ADAMTS16, RHOBTB3, UNC13C, GAS1, SLC7A8, ANGPTL1, CROT, FGF7, MXRA5, PAPPA, DAAM1, NEDD4L, C1orf226, CALB1, SLC38A4, ESRRG, RALBP1, MRPL33, MPP7, ATP6V1A, CCN2, PANK1, NAV2, SAMD12, DENND1B, MTMR10, GATM, NHSL1, SLC6A17, TYRO3, TFAP2A, NOS1AP, SLC19A2, SEMA6D, OXCT1, GPHN, SLC26A7, USP53, RIMBP2, NAP1L2, ADGRL1, GLRB, LTBP4, PRKCA, GAL3ST3, MBOAT2, ANKRD9, CASR, KCNMB2, ZNF503, KLHL3, LIX1, WT1, SLC16A7, ABHD17C, CDKN1C, ANK2, KITLG, MAGI2, CXCL12, MYO6, HOXD8, SCRN1, DNM3, FABP1, CHL1, INSYN1, TWSG1, RNF180, GPM6B, NTRK2, TSPAN1, TBX3, HPCAL4, NR4A2, CHODL, ERBB4, CYP26B1, ESRP2, HSD11B1, SLC5A3
